Gene lists read by software from the paper's tables and supplementary files (Rummagene). Names were converted to human gene symbols, whatever the organism studied; row order is not kept.

Genes (5): ATM, BRCA1, BRCA2, CDH1, RAD50
Column: v1.xml-Table_2-Unnamed_1

Paper: PMC7642006
